Paper: PMC9281111
Source: Rummagene, which extracts columns of genes from supplementary tables. Genes are given as human symbols even where the study used another organism, and not in the table's order.

Column: 12916_2022_Article_2450.nxml--Nearest_Gene
Caption: the best-fit PRS calculation in the testing group, using PLINK software (versions 1.9 and **2**)  Association of previously reported GWAS height SNPs with height in TaiwanP-valueMTORCCDC17MTMR11PAPPA2LAMC1PTPN14CYS1GCKRCRIM1LOC102723904EFEMP1LOC105374690ANTXR1IHHWWTR1GHSRGUSBP5HHIP-AS1NIPBLCEP120SLIT3SMIM23GMDS, HCG17FILIP1, LOC101928540BCKDHBL3MBTL3EPB41L2ESR1LOC107986666CDK6DLC1PLAG1LOC105376158ZNF483, PTGR1PAPPAQSOX2ZMIZ1PCGF5SERPINH1CSPRIM1CRADDC14orf39TMED10ITPK1TLE3LOXL1ARID3BADAMTS17CDK10GALR1E2F1GDF5ZHX3UBE2C
Genes (85): POLR2A, RPH3A, PDE3B, EXTL3, NAA25, LCORL, FUBP3, ESR1, VPS13C, RYBP, GSDMC, GRK5, RAB5B, DIS3L2, DYM, CELF1, HHIP, DNM3, KYAT3, LTBP1, CCDC3, SLC44A2, CCDC12, GNA12, HVCN1, ZNF652, MYO9A, BTN3A3, FAF1, ADAMTSL3, ZFAT, BCKDHB, MFAP2, SIN3A, WWP2, PHF20, ARHGAP26, GNAS, BOC, ADAMTS17, SLC35D4, CFAP65, ETV6, ATXN3, FOXRED1, TET1, FHOD3, TC2N, GHR, PLAG1, CD2AP, FNDC3B, SCAMP1, WASHC3, SYN3, LTBP3, USP37, NT5DC2, SFMBT1, BRAP, CYP19A1, PSMA1, ATAD5, PARP6, ADGRG6, FAM184B, OCA2, PPARD, GIGYF2, EIF2AK3, ZBTB38, L3MBTL3, CABLES1, OAS3, RSRC1, FEZ2, SF3B3, ACAN, LOXL2, KBTBD2, RPN2, ADAMTS3, CD79B, SOCS2, SLC17A1

Column: 12916_2022_Article_2450.nxml--Gene
Genes (47): LOXL1, BCKDHB, PLAG1, DLC1, L3MBTL3, ESR1, E2F1, GDF5, ZHX3, TMED10, PCGF5, WWTR1, PTPN14, ANTXR1, SLIT3, CEP120, CS, LAMC1, EPB41L2, OCA2, PAPPA2, PRIM1, GHSR, ITPK1, MTOR, CDK6, CRIM1, CYS1, GCKR, IHH, CDK10, SMIM23, ZMIZ1, SERPINH1, QSOX2, MTMR11, ADAMTS17, GALR1, CCDC17, EFEMP1, ARID3B, TLE3, NIPBL, C14orf39, UBE2C, PAPPA, CRADD
